Paper: PMC3985078
Source: Rummagene, which extracts columns of genes from supplementary tables. Genes are given as human symbols even where the study used another organism, and not in the table's order.

Column: srep04678-s2.xls-Supplementary_Data_S3-Unnamed_6
Caption: Supplementary InformationSupplementary Data S1-S5
Genes (1571): CHADL, RTN1, LYPD6B, GRSF1, SLC12A5, TXNDC12, AGPS, RAB3IP, FGF21, SLC25A16, SLC39A6, ERI3, GLIPR1L2, PDE7A, MYBBP1A, APAF1, MYO18B, OR2T1, POFUT2, EPS8L1, MTARC1, USP51, DGKH, TAPBP, OR51B2, GPR4, PHB1, PGP, SLC25A32, EPRS1, CNOT6L, EIF2B5, PLPP3, TRIP6, ARL13A, STOML2, HCN4, B3GAT2, FTSJ1, TCF3, PEAK1, ABCA1, ACSBG1, PYGO2, OSBPL7, OR56B4, SLC2A10, PP2D1, TRRAP, WASF3, GOLM2, SLC4A3, ZFP36L2, SLC35D3, TAS2R39, CA14, GNG10, EFHB, GRIK4, ASB10, CFAP119, DCLRE1C, ZNF630, DGKB, MYH14, ANKUB1, SKOR1, WDR59, ZMYND8, DUS4L, MBD6, RAB3GAP1, GPC1, OIT3, BCL6B, VCPIP1, PNN, NKX2-6, OPTC, CBLL1, SLC11A1, SH2D7, RASGRF2, GJD3, METTL23, RPS26, HMBOX1, NEU1, HOGA1, KIAA1143, SLC41A3, MYO18A, OR12D3, CHRM4, CUL4B, ROS1, MSH4, ZNF449, SDK1, FLRT1, ASPHD1, SAMSN1, RTF1, PLCB2, SNX32, PARD3, IL20, ZNF516, SPHKAP, PCDHGA6, FH, CUZD1, RBM12B, RAX, CACNA1G, RANBP3L, NINL, CEP126, NUCLEOLIN, COL22A1, TFIP11, EIF5, FIGNL1, RP1, DUSP9, TASOR2, MXRA5, NEK8, PDE4C, BMPR1B, TRIML2, ANKRD17, VANGL2, TSPYL2, BCL2L10, ZNF594, LGSN, NPTXR, THAP3, ENPEP, GPR179, TG, CD36, DUSP7, RPH3A, IQGAP2, PPP2R2B, PHF12, HTR1E, MKX, ARHGAP20, CYP2A6, PNP, STIP1, IAPP, CLEC4F, NEK2, ELFN1, CRACR2B, OR6C74, BCAP29, CALCOCO1, CLSPN, KALRN, DNAJC27, TNK2, NAV3, DSP, KCNMB3, IYD, UBE4B, CHML, LDHB, CTHRC1, THG1L, PRRC2C, AR, ZNF593, MC4R, NOS1AP, ZNF207, HPS1, FAAP100, ZC3H13, PRLR, GBA1, ADAMTSL4, KIF5B, EIF2AK1, PNLIPRP2, TSEN2, OR4P4, PCDH17, HECTD1, PIAS1, CLIC6, PAPOLB, PLXNA3, FBXO40, CCDC88C, HECTD3, DRGX, MOGAT1, SMPD1, SCAF8, GARIN3, OR6C3, RCC1L, MYH7, TMEM183A, IGDCC3, HOXA1, CDKL3, NPNT, SCAF4, GFRA2, HOXB8, NOS1, AGT, OR5AS1, SZT2, DNAJC25, CCDC88A, UBR1, CELF5, CHIT1, HBM, ELF3, THRAP3, MS4A1, DHFR, SLC4A1AP, KPRP, MBIP, CHD7, MKKS, ZNF12, KIAA1958, SPMIP8, OPN5, XRCC3, MRTO4, TSPAN11, OTX1, SMARCA4, PNKD, RORA, INTS9, CDK20, ADPRHL1, LMOD2, ZKSCAN5, ATP9B, MAP7D3, TRIM59, MED12, WDR19, CYSLTR2, NANOG, DNAH10, HAND1, GDPD2, RHOF, CCDC9, AEBP1, MDC1, PFKFB2, UBA1, NKX2-8, OXGR1, PSMG1, MMP16, NUMBL, KLHL23, SLC25A39, PRUNE2, AXIN2, EMB, C1orf167, ADAMTS14, SCYL1, KRT28, MRE11, SLC35E2B, BSN, LRRC4, LMCD1, KRIT1, EXOC6, OLFM2, OTUD7A, ADCY1, TRIM46, GRB7, PKHD1, SGSM1, TTPAL, TROAP, MEX3A, CRY2, SLC7A3, FANCD2, IRAK1, PURA, DENND4C, HBS1L, OTUD4, TIGD3, FGF5, NELL2, ITIH3, CARS1, LZTS2, PLEKHD1, HYAL1, ZNF703, PADI3, DEGS2, PGLYRP2, GPHN, THOP1, ADAM28, C2CD3, DDAH1, DOCK8, PACC1, CCNP, IL17RC, AGMO, ZNF606, PLCB1, SPPL2A, CACNA2D2, GPBP1L1, KCTD5, HOXC10, CSRNP1, PCGF1, LRRC27, IGSF22, FSIP2, MYH13, GPR108, CDKL4, TRIM66, TCP11, IGF2BP1, MYBL2, SLC10A5, NASP, SCN10A, OR5A2, RNF183, LRP4, CBFA2T2, CCDC57, BMX, ZBTB39, GRIN2B, CDH19, ATP6V1C1, ADRB3, FCGBP, BMS1, ROBO4, CLTC, ZAN, OR8B4, SACK1D, SP140L, PEPD, SLCO1A2, CDH4, WAPL, SCARF2, CCKAR, CHTF18, NME8, ZMYND10, FASTKD1, PODXL, TNN, XRCC6, COBL, KAT6B, ULK1, ENAH, LAS1L, ZCCHC9, SPAG1, ZNF510, PTGES3, MYBPHL, ADARB1, CWF19L2, IFT54, PCDHGA2, FBXO31, CEP295, SLC12A2, PSAT1, KLHL18, ADIPOR1, STK31, MELTF, EXOSC8, GRIN3A, SCN3A, TOB1, PLCD3, RET, ALKBH5, PHC1, FAT3, RNASEL, PBLD, TAOK2, PMS1, MEGF9, NBEAL2, FAT1, HP1BP3, DTX3L, CEP104, OR4D11, ZCWPW1, ELAVL3, HTR3C, ATN1, HOXD11, CPLANE2, ERAP1, SFMBT1, NOTCH4, DGKQ, UBE2B, TRPV2, USP35, WASHC5, SOWAHD, ZHX1, FPGS, ELK1, NPTX2, MAPRE3, MAP3K4, OR52K1, MTRR, SATB1, RPS2, ADAM32, PLIN5, GGN, GARNL3, MICAL1, MGAT3, LAP3, ANKRD11, CCDC69, TRAFD1, F5, STK4, HES3, SPAG17, OR10A4, CACNB3, WDR33, ME2, RNF6, TBCE, NEK4, POLR1A, GLP2R, OR1J2, TGFBR3, DBF4, CEP68, NCOA3, SLC22A6, NHSL2, SRPK2, ATG9A, CD5, AXL, TRPM6, NLRC4, GANC, TACC2, CNPPD1, RAB17, ZNF622, TRIM6, SLC30A9, NUFIP2, SLC35A2, NFKB2, SCUBE2, TCIRG1, HMGB2, SLC7A13, HOXB3, TAGAP, ANXA9, SHROOM3, H1-7, GIMAP6, EEIG2, GLT8D2, CHRD, HNRNPU, KLF11, SLC3A2, CRP, ZNF281, SKIC8, SAP30BP, TCOF1, KIAA0586, KRABD2, SLC2A3, DMRT2, MANSC4, TRIM63, OR5J2, CALHM6, CORO1A, PIGY, SGCE, LINS1, RARRES1, UPK3B, SERPINE3, SMURF2, TIMD4, ATAD2, TXNRD1, TRERF1, ATP13A1, LRPPRC, RFX5, ZNF782, PKN3, RAD54L2, COG8, FOXN4, PLEKHA5, ADCY7, ACAP1, DNASE1L1, NEK10, HJURP, NPSR1, PLXNA4, PROSER1, SENP7, PANK1, KLHL26, TSGA10, RELN, GBE1, PRR11, ADAM7, TMBIM6, SIM2, SLC6A3, KRT20, DCUN1D2, IMPG1, TCP11L1, EPHB1, SIRT1, SDHAF2, AGL, INTS3, NDOR1, SNCAIP, MCM4, GPAT2, TSHZ2, OR5I1, UBOX5, RPL27, ADAMTS4, RORB, MOB3C, CENPT, GEMIN8, COLGALT2, RCBTB1, HOXA7, DCHS2, COL6A2, ZIC5, RBBP8, NAALAD2, KRT77, CNGB1, CD55, CDH17, ADCY3, KTN1, DUSP2, AIRE, AHCTF1, HGFAC, WHAMM, HNRNPA3, PCDHGA10, KDM6A, NUDT12, CCDC32, NBL1, CNTN3, SPATC1, PITRM1, TMEM71, ADAM33, SALL3, SGK2, VTCN1, GSDMC, OGDHL, NPM2, GPRC6A, EPB41L4A, OR52E5, CLEC12B, CNNM1, FNDC1, DLEU7, TNS3, DDHD1, RIMBP2, PIGA, TDG, HNRNPAB, PRDM16, PLOD1, DEPDC4, ABCB8, CHRNA2, CAPN9, KAT6A, MAST2, TRHR, SLC4A5, MTHFD1, RPLP1, MS4A14, RIGI, FBXO32, ZSWIM5, RLF, BRAT1, SRPRB, PRICKLE1, CLCA2, PTPRN2, LMTK2, ARMC2, DTNB, CC2D1A, SDC1, EPHX2, OR6X1, AFF1, SLC4A7, ANGEL1, FITM1, PRKDC, IRX3, PAX8, MAPK12, NFE2L3, MATN1, AGK, ITGB8, DHX34, BTF3, FASLG, SVBP, OR9Q1, CCDC77, RDH16, NEK5, ACIN1, TIMM50, MPHOSPH9, DMRTB1, ATM, DGKZ, EEA1, SOCS7, PLA2G4D, ZNF624, ARHGAP35, DIXDC1, QRICH2, SASH1, EXTL1, HPF1, DNAJC28, EEF1A1, PRKCQ, SLC44A4, UCN3, E2F3, SLC24A1, FSCB, PUM2, GAPVD1, GASK1A, SEC24B, PHF20L1, ENTPD4, VN1R2, TEX14, WHRN, QSER1, HPS3, CTBS, MAPK4, ZFHX4, PPP1R18, CENPB, RETSAT, CLK2, RPS9, S100PBP, LGI4, GAA, ODAD1, IL17RD, SI, IL21R, DRC9, NPHP4, OTOG, ABHD4, ATG9B, YAE1, NUDC, RMDN3, FUCA2, BRWD3, CARD14, SPATS2L, ZNF652, KNOP1, NKX3-2, VRTN, CC2D1B, AURKB, SYCP1, DDX56, OSBPL3, HTATSF1, SSUH2, RINL, ABHD3, CCNB3, ARMC1, TXNRD2, RPL31, H2BC18, HIVEP1, MC1R, GAPDHS, CCR7, EGFR, KRT1, NFXL1, SLC36A3, SLC25A3, PRKRIP1, KMT2E, CDK18, FBH1, DSPP, ZIM2, CRLF1, ERMAP, MPDZ, WDR55, PCSK1N, F3, PPP1R2, SCLY, TP73, YEATS2, PTDSS1, PARP11, TTL, HOXA4, NUP153, WDR6, TSPO2, ARPC1B, LMTK3, SSH3, CPAMD8, ZNF311, PC, INHA, RPH3AL, TAF11, PDLIM5, SMN1, CENPP, PPP1R12B, TTC3, ACBD3, ITGA8, ZBTB24, PCDH15, HERPUD1, ODF2, NOX3, E2F8, THAP5, BAZ1B, NT5C, PHLDA1, PLEKHH1, PPP1R8, ALX1, KIF26B, HIF3A, DENND4A, CCDC88B, SCN7A, MATN4, TESPA1, BORCS5, SLC4A2, TNS1, RYR1, C9orf85, KCNJ8, NKAIN1, HHIPL1, BRI3BP, ATP1A4, IL1RAP, ABCC5, DHTKD1, ANP32B, CARNS1, UBE2U, SEC63, ZNF536, ADCY4, CHN1, CKAP4, OR2Z1, DSCAM, PEX7, STX1B, ZNF713, PTPA, IRX5, PKP2, PPEF1, MORN5, PTCD2, ZCCHC2, IFT140, NBN, DCSTAMP, ENGASE, DBNL, SKIDA1, HACD4, KIAA1614, TMEM52, LGALS8, RHBDL1, SLC33A2, ARX, B4GALT2, OMA1, B3GNT4, SCN4A, PINX1, DUOX2, FRMPD2, SLITRK2, DMP1, GIT1, OR4C12, TGFB2, MSH3, FBF1, FANCM, RASA2, SERTAD4, ERBIN, B4GALNT1, DOCK9, GNPAT, IVL, BMP2K, HNRNPK, BLM, PYROXD1, KCNN3, KDM2A, TP63, OXCT2, GPRIN3, ODF2L, SURF6, TATDN2, KNDC1, BLTP1, PDCD6IP, PPP4R3B, SYT12, TAF1D, CFAP251, AARS1, OLAH, RPL12, TTLL2, AKAP8L, OR52B6, TECR, RSPH3, TAS2R40, SH3YL1, NEK9, KLHL29, SACK1C, SHROOM4, FBXW4, CCDC33, ABCA4, GPR137B, PCLO, PCDHA3, TMEM33, CFAP65, TNPO3, PLXDC1, SPZ1, WDFY3, ACSS3, NEB, CAMK1G, SLCO5A1, ACP4, ZNF572, EAF1, TRHDE, TTC19, ASH2L, ITGA6, ELMOD2, DLC1, DSTN, MPHOSPH6, SPIRE2, LAMB3, CDT1, GPR37L1, CECR2, PIGN, TYW3, XYLB, MAF1, PRX, ORAI1, PFKM, ASPM, DNAJC13, SELENOP, BCAR1, TSPOAP1, OR4D6, RP1L1, PCDH11X, LAMB2, SETD2, HAVCR1, NLRP12, APOF, DEFB115, PRPSAP1, NAA30, BAD, APBB2, UTP20, ATXN3, SACK1A, NAP1L4, SPEF2, EGLN1, SLC36A4, ZFHX3, FYCO1, PIWIL4, NOM1, HSF5, HSP90B1, TRIM52, TLR5, DDX31, CYP4X1, TCERG1, RBBP6, CLEC9A, NSRP1, MRPS28, SLC22A5, ZNF217, HCLS1, TGFA, MTFR2, STARD13, TRAPPC12, DEK, KIF12, OR4K13, TNFRSF11A, GRIN2C, PTGR1, STK26, RETREG2, GJD4, PPP6R3, SH2D4A, PPFIBP1, DRC11, CNTLN, CISH, CLIP2, NR1H4, PEX1, HACE1, HRC, GRAMD1B, CDC42BPA, ZNF621, DPP9, WDFY4, BSCL2, CELF4, PPTC7, MARK1, LCMT2, SCCPDH, SVOPL, REPIN1, OR52W1, MARCKS, LIMD1, YWHAE, NFATC3, OR6A2, DYNC1H1, CCDC112, KMO, AFG3L2, HUS1, DYNC2H1, ZNF287, IST1, PODXL2, TMEM70, MAPK6, SPARCL1, SMG5, GPR160, NEIL2, DNAH11, DHX8, PRDX1, TOR3A, PPCS, CCNB2, CCDC34, AKAP13, EIF3E, SLC35A5, MMP15, ALDH5A1, ANKRD6, MAP3K5, ANGPTL6, CNKSR3, EML1, ZBED11, ZNF790, SLIT1, SMYD2, UBE2Z, PTCHD3, TOGARAM2, NUDT17, ORC2, PLEKHM2, PPP3CA, MICALL2, RPS4X, TFPT, SLC22A11, ZBTB6, NMT1, STOM, TBCD, BCAS1, SYNE4, ANKRD12, TTC7A, PARS2, NDUFAF1, EXTL3, PLXNC1, FOXE3, FCHSD2, MLNR, TMEM44, APEX1, SCAMP3, AFDN, GNAO1, PPFIBP2, PTPRU, BAZ2B, GAS2L3, QRICH1, PES1, MVP, PSD2, SHROOM2, NRG1, PCARE, UBE2O, STAP1, RAD9B, SCN8A, CYFIP2, FAM135B, MUC6, ERN1, HDGF, KIF24, VWCE, ARK2C, APOL6, DCT, FZD9, MRPS6, MYO10, PPP1CC, MRPS25, HASPIN, MARK2, DCDC2, CEP43, CLSTN1, LTBP3, MZT1, DOCK2, MTR, KANK4, ADAMTS8, ONECUT2, BAHCC1, HTRA3, LMBRD1, PDE1A, ZRANB3, KIF17, GOLGA5, FARSB, C1orf210, PPP1R3E, MX1, RPS6KA1, EFHD1, RBP3, PLCD4, ZBTB7C, APBA1, DOP1B, C3orf52, GOLIM4, TSC22D2, CSMD2, IL4R, MINDY4, UNC5D, ANLN, ALKBH2, SALL1, SAMD11, PAPPA, GRHL1, EXPH5, TLE2, BPIFB4, TDRD1, ITSN2, MUSK, ZBTB43, ETS1, NHS, RAB40C, CNKSR1, GRM2, ANKRD61, ABLIM3, BEX3, LRRC63, SRSF4, EFCAB6, AKAP12, GLG1, PIK3C2B, ADCK2, TNFRSF21, FAM184B, GLRX, DEPDC1B, EIF3J, COL16A1, RAPH1, ELF1, LRRN4, DTHD1, CUX1, FSD1L, SON, TLN1, OR1N1, DNHD1, INVS, ANKRD24, DCAF10, RPL5, FKBP8, PCDHA1, ZNF180, LRIG2, CAPN15, ZNF787, ENAM, LIX1L, AKNAD1, NPR1, UBQLN1, KIFC2, LIME1, LYSMD4, P4HA3, LSM14B, DDX11, SGO2, ALOX5, CACNA1I, CHPF, ZNF740, ZSCAN9, DDX60, CDK5RAP3, ANO2, NCOA7, KRT23, BARX1, ASPH, USP38, PSKH1, LYPLAL1, CEP350, NKX2-4, MN1, BHLHA15, PDZD2, AKAP11, STRC, AADACL4, SFT2D3, EXOSC3, DARS2, CBX8, TRIM10, PRRT2, CASP12, DKC1, CHRNA5, NCAM2, OR8I2, PERM1, SUV39H1, ADAMTS20, DENND11, CACNA1E, MS4A4A, FAM193A, GALR2, PHKA1, BCCIP, GPCPD1, CLCN1, SOBP, UNC5C, PSMD6, PCDH12, ADAMTS1, CITED4, RNF43, ASXL2, MYH15, SPOCD1, CFAP36, OR5AK2, USP33, BTBD17, ITCH, ZFYVE28, RAB36, ABCE1, FKBP6, BMP6, BANK1, CORO1B, ZNF354A, PIK3CA, SORL1, UBQLN3, DRC1, AP3B1, NAA16, TLX1, FAT2, PLA2G2C, ETNPPL, BAZ2A, LTBP1, GOLGB1, TAS2R4, DNAAF11, CSPG4, MRTFA, SDHA, ZC2HC1C, RSPO4, MIA3, UQCRFS1, BICRA, COL7A1, EMILIN3, ZMYM2, PRG4, STAMBPL1, TBX22, RYR2, ZNF423, EVC2, TMEM38B, MRPL33, AKAP9, PKHD1L1, CDC26, KIF1A, HCN1, ZNF774, PUS7, BRCA2, UBAP2, TMEM205, SLC30A6, SMPDL3B, TRPM2, GPR161, SGSM3, CDC14A, BCAT1, RAB11FIP4, COLQ, CCDC149, DRC10, OAS2, TMEM131, NPAS1, APLP2, SACK1G, NUTM1, ZNF362, TNFRSF1A, EEF1D, SH3BP5, PARP14, NDP, VWA2, GIMAP2, NEIL3, MAGEL2, NPM1, RRP15, SLC30A10, JMJD8, ZBTB21, CEP128, TMC3, IGSF10, RIOK1, GBP6, AHR, CFAP74, TMCC1, SSH2, TBC1D13, CSNK1G2, OR5AR1, POLN, FHAD1, OR6C6, OTULINL, TNFRSF19, ZC3H6, ESF1, ZNF521, C2CD2, JAK2, IGSF9B, GZMA, GPR6, MMP2, CSF3R, STON2, TESK2, JUNB, NOPCHAP1, ZNF292, TMPRSS6, SLC16A6, NF1, SH3RF1, TMEM87A, WDR90, CCS, LRTM3, CFAP44, RLBP1, NCSTN, PRKX, SETD1B, CYLC2, DHX37, KIF3C, OR4C5, FABP3, SERTAD1, EME2, HDDC2, TMEM102, KIFC3, AMZ2, FARP1, IQCE, ZNF648, KLHDC4, COQ2, TLCD3B, SIGLEC1, SALL2, ZNF711, LAMC3, PDE8A, SENP5, PTPN21, VCAN, USP8, SMARCA1, FHIP1B, MYO7A, IFT27, PDGFRB, SLF1, FIZ1, NSD1, SP110, NUP42, WNT8A, NTNG1, CLCN3, GPX7, CCDC136, CORT, GRIP1, PAK3, KRTAP26-1, TPT1, ENOX1, NT5C2, SOWAHB, MED15, DOCK11, ANKDD1B, OVCH1, HNF1A, ITGA10, IGSF11, DNAAF10, SELP, TBC1D8, DDO, HMBS, FILIP1, PLEKHG3, TNFRSF18, ZNF395, ALDH3A1, VAX2, YBX1, PCDHGB6, LMAN1, TMPRSS11B, SUFU, DOT1L, NAA25, MTCL1, ARIH1, MORC1, OR4D10, AHI1, RASGEF1B, MAP4K3, CLIP4, DIAPH1, DLG4, CLINT1, RNF32, NAIF1, HDLBP, TNRC18, SIM1, GLT6D1, NRBF2, PLOD2, SOX21, ACOT13, GSPT2, UQCC3, PLCH2, HTT, UBXN1, RBM26, BATF3, ZNF707, FADD, ASTN2, METTL18, KIAA0232, FRAS1, RAMP2, COL17A1, NAP1L5, AEBP2, RCSD1, AK7, BRD10, TYW1, SP4, CATSPERT, INO80D, ILF3, ETV4, ZNF500
